Gene lists read by software from the paper's tables and supplementary files (Rummagene). Names were converted to human gene symbols, whatever the organism studied; row order is not kept.

Genes (2436): A2ML1 AAGAB AASS ABCA12 ABCB10 ABCC9 ABCD2 ABCD4 ABHD2 ABHD3 ABI1 ABI2 ABLIM1 ABR ACACB ACAT2 ACBD7 ACCS ACO2 ACOT11 ACP2 ACP6 ACSBG1 ACSF2 ACSL6 ACSS1 ACSS3 ACTA2 ACTB ACTG1 ACVR1 ACVR1B ADAM12 ADAM33 ADAMTS10 ADAMTS17 ADAMTS9 ADAMTSL2 ADAMTSL3 ADAP2 ADARB2 ADCY2 ADCYAP1R1 ADD1 ADD3 ADGRB1 ADGRB3 ADGRG1 ADGRL3 ADHFE1 ADIRF ADORA1 ADRA1A ADRA1B AFAP1 AFDN AFF1 AFG3L2 AGAP1 AGBL3 AGO3 AGPAT5 AGT AGTPBP1 AHCYL1 AHCYL2 AHI1 AHNAK AHNAK2 AIFM3 AIG1 AK3 AK4 AK9 AKAP10 AKAP13 AKAP19 AKAP9 AKNAD1 AKT3 ALCAM ALDH1A1 ALDH1L1 ALDH3A2 ALDH6A1 ALDH7A1 ALDOC ALK ALPK1 AMER2 AMZ1 ANAPC16 ANGPT1 ANGPT2 ANGPTL4 ANK2 ANKFN1 ANKHD1 ANKMY1 ANKRD11 ANKRD12 ANKRD17 ANKRD28 ANKRD31 ANKRD33B ANKRD37 ANKRD45 ANKRD6 ANKRD9 ANKS1B ANKUB1 ANO5 ANO6 ANTXR1 ANTXR2 AOPEP AP3B1 APBA1 APC2 APCDD1 APLNR APLP2 APMAP APOE APOL6 APP AQP4 ARFGEF1 ARGLU1 ARHGAP24 ARHGAP26 ARHGAP29 ARHGAP35 ARHGAP39 ARHGEF10 ARHGEF11 ARHGEF12 ARHGEF26 ARHGEF3 ARHGEF33 ARHGEF4 ARID1B ARID2 ARID3A ARID4B ARID5A ARID5B ARIH1 ARL17A ARL17B ARL8B ARLN ARMC3 ARMC8 ARMH1 ARMH3 ARNT2 ARRB1 ARRDC3 ARRDC4 ARVCF ASAP1 ASAP3 ASB3 ASB7 ASCC3 ASCL1 ASF1A ASPA ASPH ASPNAT ASTN1 ASTN2 ASXL2 ATAD5 ATF6 ATF7 ATF7IP2 ATG14 ATG4B ATL2 ATN1 ATOH8 ATP13A4 ATP13A5 ATP1A2 ATP1B3 ATP2B2 ATP2B4 ATP2C1 ATP5F1B ATP5F1E ATP5ME ATP5MF ATP6V0A1 ATP6V0C ATP6V0E2 ATP8A1 ATP9B ATPAF1 ATRN ATXN1 ATXN2 AUH AUTS2 AZIN1 B2M B3GALT5 B4GALNT4 BAALC BACE2 BACH1 BACH2 BAIAP2 BAMBI BANP BARD1 BASP1 BAZ2B BBC3 BBOX1 BBS2 BBX BCAN BCAS2 BCAS3 BCL2 BCL2L13 BCL2L14 BCL6 BCO1 BCO2 BCR BDH1 BDH2 BHLHE40 BICC1 BICRAL BIRC2 BIRC6 BLOC1S1 BMP2K BMP7 BMPR1A BNIP3 BNIP3L BORCS5 BRAF BRD4 BRINP1 BRINP2 BRINP3 BROX BRWD1 BSG BST2 BTBD1 BTBD10 BTBD8 BTBD9 BTD BTG2 C10orf143 C11orf65 C14orf93 C16orf89 C1QTNF7 C1R C1RL C1S C1orf198 C1orf54 C1orf87 C2CD2 C2orf72 C3 C3orf70 C6orf118 C6orf62 C8orf34 C9orf153 CA1 CA13 CA2 CA3 CAB39 CAB39L CABIN1 CABLES1 CABYR CACHD1 CACNA1B CACNA1C CACNA1D CACNA2D3 CACNB1 CACNB2 CACNB4 CACNG3 CADM1 CADM2 CADM4 CADPS CALCOCO2 CALN1 CALR CAMK1D CAMK2D CAMK2G CAMK2N1 CAMKMT CAMTA1 CAND1 CAPN2 CAPN7 CAPS2 CARD18 CARD19 CARF CARMIL1 CASKIN1 CASP9 CAST CATSPERE CBARP CBFA2T2 CBLB CBX5 CC2D1A CC2D2B CCDC102B CCDC148 CCDC149 CCDC170 CCDC171 CCDC18 CCDC24 CCDC28A CCDC3 CCDC30 CCDC59 CCDC62 CCDC66 CCDC85A CCDC93 CCND2 CCND3 CCNG2 CCNL1 CCNL2 CCNT2 CCNY CCSER2 CCT3 CCT4 CCT5 CCT6B CD44 CD59 CD81 CDC14A CDC42BPA CDC50A CDC7 CDH2 CDH20 CDH23 CDH26 CDHR3 CDK11A CDK11B CDK14 CDK5RAP1 CDK5RAP2 CDKL1 CDS1 CDYL CEACAM1 CEBPB CEBPD CEBPZ CELF1 CELF2 CENPC CEP112 CEP126 CEP170 CEP350 CEP68 CEP76 CEP83 CEP85L CEP95 CERS2 CERS4 CERS6 CFAP221 CFAP43 CFAP54 CHCHD2 CHCHD3 CHD1 CHD2 CHD7 CHD9 CHDH CHI3L1 CHKA CHORDC1 CHST12 CHST6 CIART CIC CIITA CIMIP6 CIPC CIRBP CKMT2 CLASP1 CLASP2 CLDN10 CLDND2 CLEC16A CLIC4 CLIP2 CLIP4 CLK4 CLPX CLTB CLU CLYBL CMIP CMSS1 CMTM6 CNIH3 CNKSR3 CNN3 CNOT4 CNOT6 CNOT7 CNPY2 CNTFR CNTLN CNTN1 CNTNAP1 CNTNAP3 CNTNAP3B CNTNAP3C COBL COL18A1 COL25A1 COL27A1 COL4A1 COL4A2 COL5A3 COL6A6 COL9A2 COLEC12 COLQ COMMD10 COMMD6 COPS9 COQ8B COQ9 COTL1 COX10 COX4I1 COX8A CP CPD CPE CPEB3 CPEB4 CPED1 CPLX1 CPNE8 CPPED1 CPQ CPS1 CPVL CRADD CRB1 CREB5 CREBRF CREBZF CRELD1 CRELD2 CRIM1 CRISPLD1 CRLS1 CRPPA CRTC3 CRY2 CRYAB CRYBG3 CRYL1 CRYZ CSF1 CSGALNACT2 CSPG5 CST3 CSTB CTBP2 CTBS CTDSPL CTNNA1 CTNNA2 CTNNB1 CTNND1 CTSD CTSF CTSH CTXND1 CUTC CXCL14 CYB5B CYB5R3 CYBC1 CYBRD1 CYCS CYFIP2 CYP27A1 CYP2E1 CYP39A1 CYP46A1 CYP4V2 CYP51A1 CYP7B1 DAAM1 DAAM2 DAB2IP DAG1 DAP3 DAPK1 DBI DBP DCAF6 DCDC1 DCLK1 DCT DCUN1D1 DCUN1D4 DDB2 DDX10 DDX17 DDX59 DDX60 DDX60L DECR1 DENND1A DENND4A DEPP1 DERA DET1 DGKD DGKG DGKZ DGUOK DHCR7 DHRS3 DHX29 DIAPH3 DICER1 DIO2 DIP2B DIP2C DIS3L2 DISP3 DKK3 DLC1 DLEC1 DLGAP1 DMTF1 DNAH12 DNAH6 DNAH9 DNAJA1 DNAJA4 DNAJB1 DNAJB11 DNAJB2 DNAJC10 DNAJC6 DNAJC7 DNM1L DNM3 DNMBP DOCK1 DOCK3 DOCK4 DOCK5 DOCK6 DOCK7 DOP1B DOT1L DPF3 DPH6 DPP10 DPP8 DPY19L1 DPY19L3 DPYSL2 DRC1 DRC2 DROSHA DSE DST DSTN DTNA DTWD2 DTX3L DUS1L DUS3L DUSP1 DUSP15 DUSP6 DYM DYNC2H1 DYNLRB2 DYRK1A DZIP3 E2F3 EAF2 EBF4 EDDM13 EEF1A1 EEF2 EEF2K EFCAB11 EFCAB13 EFCAB6 EFL1 EFNA5 EFR3A EGFR EGLN1 EGLN3 EIF1 EIF4A1 EIF4A3 EIF4EBP2 EIF4G3 ELL2 ELMOD1 ELMOD3 ELN ELOB ELOVL2 ELOVL5 ELP2 ELP4 EMP3 ENAH ENC1 ENHO ENKUR ENO4 ENOX1 ENPP3 ENPP4 ENPP5 ENTPD1 ENTPD2 EPB41L1 EPB41L2 EPC1 EPHA6 EPHB1 EPHX1 EPM2A EPS15 EPS8 EPS8L2 ERBB4 ERBIN ERLEC1 ERRFI1 ESF1 ESR1 ESRRG ESYT2 ETFDH ETNPPL ETV5 ETV6 EXD2 EXOC3 EXOC4 EXOSC7 EXT1 EYA1 EYA2 EYS EZR F10 F3 FAABTP FABP5 FADS1 FADS2 FADS3 FAM133B FAM13A FAM13B FAM151A FAM151B FAM153A FAM162A FAM171A1 FAM171B FAM184A FAM194C FAM204A FAM20C FAM217B FAM227A FAM47E FAM78B FANCC FARP1 FARS2 FARSB FAS FASN FAT1 FAT3 FAU FAXDC2 FBXL17 FBXL2 FBXL7 FBXO11 FBXO30 FBXO42 FDPS FEM1C FER FERMT2 FGD6 FGF1 FGFR1OP2 FGFR2 FGFR3 FGFRL1 FIGN FILIP1L FKBP4 FKBP5 FKBP9 FKTN FLACC1 FLCN FLOT1 FLOT2 FLRT2 FMN2 FMNL2 FMNL3 FN1 FNBP4 FNDC3B FNIP1 FNTB FOS FOSL2 FOXJ3 FOXP1 FOXRED1 FPGT FRMD5 FRS2 FSIP1 FSIP2 FSTL1 FTO FUT8 FUT9 FXN FXR1 FXYD1 FXYD3 FYN FZD3 FZD4 G3BP1 GAB1 GAB2 GABARAPL2 GABRB1 GADD45B GADD45G GALNT1 GALNT10 GALNT11 GALNT15 GALNT16 GALNT18 GALNT2 GALNT8 GAN GAREM1 GAREM2 GASK1A GASK1B GATAD2A GATAD2B GATM GBF1 GCDH GDAP1 GDE1 GDI2 GEM GEMIN5 GFAP GHDC GHR GJA1 GJA9 GJB6 GLB1 GLCCI1 GLI1 GLI2 GLI3 GLIPR1L1 GLIS3 GLMN GLRA3 GLRX GLUD1 GLUL GMNN GMPR GNA12 GNA14 GNAL GNAO1 GNAQ GNG7 GOLGA4 GOLGA8B GOLGA8M GOLGB1 GOLIM4 GOSR1 GPAM GPATCH2 GPATCH8 GPBP1 GPBP1L1 GPC5 GPC6 GPCPD1 GPD2 GPHN GPHRB GPI GPM6A GPR137B GPR37L1 GPRC5B GPRC5C GPSM2 GPT2 GRAMD1B GRAMD1C GRAMD4 GRIA1 GRIA2 GRIA4 GRIK4 GRIN2C GRK3 GRK5 GRM3 GSG1L GSN GSTO1 GTF2IRD1 GTF3C6 GTPBP2 GUCY1A1 GYS1 H6PD HADHB HAGHL HAVCR2 HBP1 HDAC7 HDDC2 HEATR3 HEATR5A HELB HELZ HEPACAM HERC3 HERC4 HERC6 HERPUD1 HERPUD2 HES1 HES4 HHATL HIBCH HIF3A HILPDA HIVEP2 HKDC1 HLTF HMBOX1 HMGB1 HMGCLL1 HMGCR HMGCS1 HMGN3 HNRNPA2B1 HNRNPC HNRNPD HNRNPDL HNRNPH3 HOPX HP1BP3 HPN HPSE2 HS2ST1 HS3ST3B1 HS3ST5 HSD17B11 HSD17B14 HSD17B6 HSD17B7 HSP90AA1 HSP90AB1 HSP90B1 HSPA1A HSPA1B HSPA4 HSPA4L HSPA5 HSPA8 HSPA9 HSPB1 HSPD1 HSPE1 HSPH1 HTRA1 HUNK HYDIN ID1 ID2 ID4 IDI1 IDNK IER2 IFFO2 IFI16 IFI44 IFI44L IFIT1 IFIT3 IFITM2 IFITM3 IFT27 IFT88 IGF1R IGFBP5 IGSF10 IGSF11 IGSF5 IKZF2 IL17D IL17RB IL17RC IL1R1 IL1RAP IL33 IL6R IL6ST IL7 ILDR2 IMMP2L INPP4B INPP5D INPP5F INSIG1 INSR INSYN2A INTS10 INTS6 INTS7 INTS8 IP6K1 IP6K2 IQCK IQSEC1 IRAK1BP1 IRF1 ISCA2 ITFG1 ITGA3 ITGB1 ITGB4 ITGB8 ITM2C ITPA ITPK1 ITPKB ITPKC ITPR2 ITPRID2 ITPRIPL2 ITSN1 JAK1 JAM2 JARID2 JAZF1 JDP2 JHY JMJD1C JMJD8 JUN JUNB JUND KALRN KANK1 KANSL1 KANSL1L KAT2B KAT6B KATNBL1 KAZN KBTBD12 KCNC1 KCND2 KCND3 KCNIP1 KCNJ10 KCNJ3 KCNMB2 KCNN2 KCNN3 KCNQ3 KCTD15 KCTD20 KCTD3 KCTD8 KDELR1 KDELR2 KDM3B KDM4C KDM7A KIAA0825 KIAA1549 KIAA1671 KIAA1755 KIF1B KIF21A KIF21B KIF3A KIF5A KIF5B KIF6 KIFAP3 KIZ KLF12 KLF15 KLF6 KLHL2 KLHL24 KLHL28 KLHL32 KMT2C KMT2E KMT5C KNDC1 KPNA1 KPNA3 KPNA5 KPNB1 KREMEN1 KRTCAP2 KYAT1 L3MBTL4 LAMA1 LAMA5 LAMB2 LAMC1 LAMP1 LANCL2 LAPTM4A LARP4 LARP4B LARP7 LCA5 LCAT LCLAT1 LCNL1 LCOR LCORL LDHB LDLR LDLRAD3 LDLRAD4 LEPROT LETMD1 LFNG LGALS3 LGALS3BP LGI1 LGI4 LGR4 LHX2 LIFR LIMK2 LIN7A LIN7B LMAN1 LMBRD1 LMF2 LMNA LMNTD1 LMO2 LMO3 LMOD1 LNPEP LONP2 LPIN2 LPIN3 LRBA LRIG1 LRP1 LRP1B LRP4 LRP6 LRRC1 LRRC23 LRRC28 LRRC37A LRRC37A2 LRRC3B LRRC49 LRRC4C LRRC58 LRRC69 LRRC8D LRRC9 LRRIQ1 LRRK2 LRRN1 LRRTM1 LRTM1 LSAMP LSM3 LSMEM1 LTN1 LTV1 LUC7L2 LUC7L3 LUZP1 LYG1 LYG2 LYPD1 LYPD6 LYSMD2 LYST LYVE1 LZTS3 MACF1 MACROD2 MAFG MAGI2 MAK MAL MALRD1 MAMDC2 MAML2 MAML3 MAN1C1 MAN2A1 MANF MAP1A MAP2K3 MAP2K4 MAP2K5 MAP2K6 MAP3K13 MAP3K14 MAP3K6 MAP3K7 MAP3K8 MAP4K3 MAP4K5 MAPK10 MAPK1IP1L MAPK4 MAPKAP1 MAPRE2 MASP1 MAST4 MATN2 MAX MB21D2 MBIP MBNL2 MCC MCPH1 MCUB MDFIC MDN1 MED12L MED13 MED13L MEGF10 MEGF9 MEIKIN MEIS2 MEP1B MERTK METTL15 METTL21A METTL2B MFAP3L MFGE8 MFHAS1 MGAM MGAT4C MGAT5 MGLL MGST1 MIB1 MIDN MITF MKLN1 MKNK2 MKRN3 MLC1 MLLT10 MLLT3 MLYCD MMD2 MMP16 MMP24 MNS1 MOB1B MOB3B MOB4 MON2 MOV10 MPC1 MPPED2 MRAS MROH1 MROH7 MRPL51 MRPS25 MRPS28 MRPS31 MRPS6 MRTFB MSANTD2 MSI2 MSMO1 MSRA MSRB3 MSX1 MT1E MT1F MT1G MT1H MT1M MT1X MT2A MT3 MTAP MTCH1 MTERF1 MTHFD2L MTHFS MTR MTSS1 MTX2 MUC1 MVD MXD1 MYBPC1 MYCBP MYH10 MYH15 MYH9 MYO18A MYO1E MYO5A MYO5C MYO9A MYO9B MYOM1 MYORG N4BP2 NAA15 NAA25 NAALADL2 NACA NADK2 NAGLU NAMPT NARS2 NAV1 NAV2 NAV3 NBEA NBPF19 NCAM1 NCAN NCBP1 NCEH1 NCK2 NCKAP1 NCKAP5 NCOA2 NCOR1 NCOR2 NDEL1 NDRG1 NDRG2 NDUFA12 NDUFA13 NDUFA3 NDUFAF2 NDUFB10 NDUFB2 NDUFB4 NDUFC1 NDUFS2 NEBL NEDD4 NEFL NEGR1 NEK1 NEK11 NEK5 NEK6 NEK7 NEO1 NFAT5 NFATC2 NFATC4 NFE2L2 NFIA NFIB NFX1 NHLRC2 NHSL1 NID1 NIN NIPBL NKAIN2 NKAIN3 NKTR NLGN1 NLRC5 NME3 NME7 NNT NOCT NOD1 NOL3 NOL4 NOP2 NOP58 NOTCH1 NOTCH2NLC NOVA1 NPAS2 NPAS3 NPAT NPEPPS NPL NPNT NQO1 NR1D1 NR1D2 NR3C2 NR4A1 NR4A2 NRBP2 NRCAM NREP NRG4 NRGN NRP1 NRXN1 NSD3 NSMCE2 NSUN3 NT5C2 NTM NTRK2 NTRK3 NTSR2 NUBPL NUDT3 NUDT9 NUMB NUP153 NUP205 NUP210L NUPR1 NXPH3 OAF ODC1 ODR4 OGA OIP5 OLFM3 OLIG2 OPA1 ORC3 OSBP2 OSBPL1A OSBPL3 OSBPL6 OSGEPL1 OSGIN2 OSMR OST4 OSTF1 OTOGL OTUD7A OTUD7B OVOL2 P2RY12 P2RY14 P3H2 P3H4 P4HA1 P4HB PABPN1 PACRG PACS2 PADI2 PAFAH1B1 PAFAH1B3 PAGR1 PAK4 PALLD PALM PAM PAMR1 PAN3 PAPLN PAPOLA PAPPA2 PAQR3 PAQR4 PAQR8 PARD3 PARD3B PARP14 PARP6 PARP9 PBRM1 PBX1 PBX2 PBXIP1 PCDH1 PCDH10 PCDH17 PCDH7 PCDH9 PCDHGA5 PCDHGA8 PCLO PCM1 PCNX2 PCSK5 PCYOX1 PDCD4 PDCD6IP PDE10A PDE3B PDE4B PDE4D PDE4DIP PDE5A PDE7A PDE7B PDE8B PDGFC PDGFRB PDIA3 PDIA4 PDIA6 PDK1 PDK4 PDS5A PDS5B PDXDC1 PDZD8 PDZRN4 PEA15 PEBP1 PER1 PER3 PEX3 PFDN5 PFKFB2 PFKFB3 PFN2 PGCKA1 PGD PGM1 PHACTR1 PHACTR3 PHF21B PHF3 PHGDH PHIP PHKG1 PHLDB1 PHLPP1 PHYHD1 PI16 PIAS1 PIAS2 PICALM PIDD1 PIEZO1 PIGB PIGC PIGL PIGM PIGN PIGV PIK3C2A PIK3CA PIK3R1 PILRA PILRB PIM3 PINX1 PIP4K2A PIP5K1B PIPOX PITPNC1 PITPNM1 PKD1L1 PKIB PKN2 PKNOX2 PLAAT4 PLCB1 PLCE1 PLCG1 PLEC PLEKHA4 PLEKHA5 PLEKHA6 PLEKHA7 PLEKHG1 PLEKHG3 PLIN5 PLK5 PLOD1 PLOD2 PLPP3 PLSCR1 PLSCR4 PLXDC2 PLXNB2 PMP2 PMP22 PMS1 PNISR PNKD PNPLA3 PNPLA6 PNPLA7 PNPLA8 POC1B POFUT3 POFUT4 POGZ POLR2J PON1 PON2 PON3 POU2F1 PPA2 PPARGC1A PPDPF PPFIA1 PPFIA4 PPIB PPID PPIL6 PPIP5K2 PPM1B PPM1E PPM1K PPM1L PPME1 PPP1R12B PPP1R1B PPP1R3C PPP1R9A PPP2CB PPP2R2B PPP2R2C PPP2R3A PPP2R5A PPP2R5E PPP3CA PPP5C PPP6R3 PPT1 PRDM10 PRDM16 PRDX1 PRDX5 PRELP PREP PREX2 PRICKLE2 PRKAA1 PRKAA2 PRKAB2 PRKAG2 PRKAR1B PRKCA PRKCQ PRKD1 PRKN PRKRIP1 PRMT3 PRNP PROCR PRP4K PRPF38B PRPSAP1 PRR18 PRR5 PRR5L PRRT2 PRSS23 PRTG PRXL2A PSAP PSD2 PSD3 PSMA1 PSMA3 PSME4 PSMG4 PTAR1 PTBP2 PTCD3 PTCH1 PTCH2 PTEN PTGDS PTGES3 PTK2 PTN PTP4A3 PTPN12 PTPN13 PTPN7 PTPN9 PTPRA PTPRG PTPRJ PTPRK PTPRZ1 PTRH2 PUM2 PURG PXDC1 PXMP2 PYGM PYROXD2 PZP QKI QTRT1 RAB11A RAB12 RAB13 RAB1A RAB26 RAB34 RAB3GAP2 RAB5A RABGAP1L RABGEF1 RAD51B RALGAPA1 RALGAPA2 RALGAPB RALGDS RALGPS1 RANBP2 RANBP3L RAP1GDS1 RAPGEF3 RAPGEF4 RAPGEF6 RAPH1 RARB RARRES1 RASA4 RASA4B RASGEF1A RASGEF1B RASSF3 RASSF8 RAVER2 RB1 RBFOX2 RBM12B RBM25 RBM33 RBMS3 RBPJ RBPMS RCBTB1 RCN1 RCN2 RCOR3 RDX RELA RELCH REPS1 RERE RESF1 RFFL RFTN1 RFTN2 RFX2 RFX3 RFX4 RGL1 RGR RGS11 RGS12 RGS17 RGS20 RGS22 RGS3 RGS7 RGS9 RHBDL2 RHEB RHOBTB2 RHOBTB3 RHOQ RHOT1 RHOT2 RHOU RHPN1 RIMKLB RIPK2 RIPOR2 RLF RMC1 RMI1 RNF111 RNF125 RNF145 RNF146 RNF150 RNF19A RNF217 RNF24 RNF6 RNPC3 ROCK2 ROR1 RORB RPA3 RPL10A RPL12 RPL13A RPL18 RPL18A RPL19 RPL21 RPL22 RPL23 RPL23A RPL27A RPL28 RPL29 RPL30 RPL32 RPL34 RPL37 RPL38 RPL41 RPL6 RPL7A RPLP0 RPLP1 RPLP2 RPP38 RPS10 RPS11 RPS12 RPS15A RPS18 RPS19 RPS2 RPS24 RPS25 RPS27 RPS27A RPS28 RPS6 RPS6KA2 RPS7 RPS8 RPS9 RPSA RPTOR RRBP1 RSAD2 RSRC2 RSRP1 RUBCNL RUFY3 RUSC1 RUSC2 RXRA RXRG RYK RYR3 S100A1 S100A13 S100B S1PR1 SACS SAFB2 SALL2 SAMD4A SAP18 SAP30BP SARDH SAT2 SAXO1 SC5D SCARA3 SCART1 SCD SCFD2 SCG3 SCIMP SCLT1 SCN11A SCRN3 SDC3 SDCCAG8 SDK2 SDR39U1 SEC11C SEC14L1 SEC23A SEC61A1 SEC61G SECISBP2 SELENBP1 SELENOF SELENOP SELENOW SEM1 SEMA3A SEMA3D SEMA4A SEMA4B SEMA6A SEMA7A SENP5 SENP6 SEPTIN10 SEPTIN11 SEPTIN4 SEPTIN9 SERF2 SERGEF SERPINA3 SERPINE2 SERPING1 SERPINH1 SERPINI2 SESN3 SESTD1 SETBP1 SETD5 SEZ6L SF3B2 SFMBT2 SFPQ SGCD SGCZ SGIP1 SGK3 SGPL1 SGTA SH3BGR SH3D19 SH3PXD2A SH3PXD2B SH3RF1 SHANK2 SHB SHC1 SHC3 SHE SHISA5 SHISA6 SHOC1 SIK2 SIK3 SIPA1L2 SLC10A1 SLC12A8 SLC13A3 SLC13A4 SLC13A5 SLC14A1 SLC15A2 SLC16A3 SLC16A9 SLC17A5 SLC18B1 SLC19A2 SLC1A1 SLC1A2 SLC1A3 SLC20A1 SLC23A2 SLC24A3 SLC25A13 SLC25A18 SLC25A26 SLC25A29 SLC25A48 SLC26A7 SLC27A1 SLC29A4 SLC2A1 SLC2A4RG SLC30A1 SLC35B3 SLC35F6 SLC35G2 SLC38A1 SLC38A2 SLC39A1 SLC39A11 SLC39A14 SLC3A1 SLC41A2 SLC43A2 SLC44A1 SLC44A3 SLC4A4 SLC4A8 SLC5A3 SLC60A2 SLC66A1 SLC66A3 SLC6A1 SLC6A11 SLC6A15 SLC7A5 SLC7A6 SLC7A6OS SLC8A3 SLC9A8 SLC9A9 SLC9B1 SLC9B2 SLC9C2 SLCO1A2 SLCO1C1 SLCO3A1 SLF2 SLIRP SMAD1 SMAD9 SMAP1 SMARCA2 SMC5 SMIM29 SMPD1 SMTN SMURF1 SMURF2 SMYD3 SNAI3 SNAP25 SNED1 SNRK SNRNP70 SNTA1 SNTB1 SNTB2 SNW1 SNX13 SNX24 SNX9 SOBP SOD1 SOD2 SORBS1 SORCS2 SOS1 SOX12 SOX13 SOX2 SOX5 SOX6 SOX9 SP1 SPACA6 SPAG1 SPAG16 SPARC SPARCL1 SPATA13 SPATA17 SPATA22 SPATA6 SPATA6L SPATC1 SPDYE1 SPDYE3 SPDYE5 SPEF2 SPI1 SPOCK1 SPON1 SPOP SPPL2B SPPL3 SPRED1 SPRED2 SPTAN1 SPTLC2 SQLE SQSTM1 SRBD1 SREBF2 SREK1 SRGAP3 SRI SRP14 SRRM2 SRSF11 SRSF3 SRSF5 SRSF7 SSBP4 SSPN SSR1 ST13 ST6GAL1 ST6GAL2 ST6GALNAC3 ST7L ST8SIA1 STAG3 STAMBPL1 STARD13 STAT1 STAT3 STAT5B STAU2 STIM2 STIP1 STK17A STK17B STK24 STK33 STK38 STK39 STK40 STMP1 STOX2 STPG4 STRN3 STX16 STXBP1 SUB1 SUCLG2 SUGCT SUGT1 SULF1 SULT1C4 SUMF1 SUMO2 SUMO4 SUN2 SUPT20H SUSD6 SVIL SWAP70 SYBU SYCE2 SYCP2L SYCP3 SYMPK SYNC SYNPO2 SYT11 SYT17 SYT9 TAB2 TAF1C TAFA2 TAFA5 TANC1 TANK TAOK1 TAOK3 TAP1 TAPBP TARBP1 TBC1D32 TBC1D5 TBCEL TBCK TBL1XR1 TCF25 TCF4 TCF7L2 TCP11L2 TDRD10 TEAD1 TECPR2 TECR TEFM TENM4 TENT5A TET1 TEX15 TEX2 TEX26 TEX9 TFCP2 TFCP2L1 TFDP2 TFRC TGFB1 TGFBR3 THBS2 THBS3 THRB THSD1 THSD7A TIAM1 TIAM2 TICAM2 TIMP3 TIPARP TJP1 TJP2 TKT TLCD1 TLE1 TLE5 TLK1 TLR4 TM7SF3 TMA7 TMBIM1 TMBIM6 TMED4 TMED8 TMEM109 TMEM115 TMEM120A TMEM121 TMEM123 TMEM131 TMEM132A TMEM144 TMEM14B TMEM178B TMEM184B TMEM229A TMEM232 TMEM259 TMEM266 TMEM267 TMEM33 TMEM65 TMEM67 TMEM9B TMOD2 TMTC1 TMX1 TNC TNFRSF11B TNFRSF1A TNFSF13B TNIK TNKS TNNI3K TNNT1 TNNT2 TNR TNRC6B TNS3 TOB1 TOGARAM2 TOM1L2 TOMM22 TOP1 TOP2B TOX2 TP53BP1 TPCN1 TPD52L1 TPK1 TPP1 TPP2 TPR TPRG1L TPST1 TPTE2 TRA2A TRA2B TRAF3 TRAF3IP2 TRAF4 TRAM1 TRAPPC8 TRIL TRIM2 TRIM24 TRIM29 TRIM33 TRIM44 TRIM47 TRIM69 TRIM9 TRIO TRMT11 TRPM4 TRPS1 TSC2 TSC22D1 TSC22D2 TSEN15 TSHR TSHZ2 TSPAN3 TSPO TSTD1 TTC19 TTC21A TTC28 TTC4 TTC7B TTPA TTYH1 TUB TUBA1A TUBA1B TUBB TUBB2A TUBB2B TUBB4B TUBE1 TUBGCP5 TXNDC17 TXNIP U2SURP UBA6 UBASH3B UBC UBE2B UBE2D3 UBE2E3 UBE2G2 UBE2H UBE2R2 UBE2S UBE3D UBN2 UBR2 UBR3 UBR5 UBXN4 UGCG UGGT2 UGP2 ULK2 UMAD1 UNC5B UNC5D UNC79 UNC80 UNC93B1 UPP2 UQCC1 UQCR10 UQCR11 UQCRB UQCRC2 USH1C USP3 USP34 USP47 USP54 UTRN VAPA VASN VAV3 VCL VDAC1 VEGFA VEGFB VIM VPS13C VSIR VWA1 VWA3A VWA5A VWA8 WASF3 WASHC4 WDFY2 WDFY3 WDPCP WDR1 WDR17 WDR26 WDR33 WDR37 WDR49 WFS1 WHRN WIF1 WIPF1 WLS WNK1 WSCD1 WTAP WWC1 WWOX WWP1 WWTR1 XPO1 XYLT1 YAE1 YBX3 YLPM1 YME1L1 YOD1 YPEL3 YTHDF1 YWHAZ ZBED5 ZBTB10 ZBTB16 ZBTB20 ZBTB40 ZBTB43 ZBTB7C ZC2HC1A ZC3H12C ZC3H14 ZC3H6 ZCCHC17 ZCCHC2 ZDHHC14 ZEB2 ZFAND3 ZFAND5 ZFHX3 ZFHX4 ZFP36 ZFP36L1 ZFPM2 ZFYVE16 ZFYVE19 ZFYVE21 ZFYVE28 ZHX2 ZHX3 ZMAT2 ZMIZ1 ZMIZ2 ZMYM4 ZNF10 ZNF14 ZNF177 ZNF207 ZNF208 ZNF248 ZNF277 ZNF280D ZNF292 ZNF331 ZNF33B ZNF345 ZNF423 ZNF44 ZNF441 ZNF451 ZNF511 ZNF518A ZNF559 ZNF565 ZNF608 ZNF618 ZNF625 ZNF638 ZNF644 ZNF654 ZNF676 ZNF678 ZNF682 ZNF7 ZNF704 ZNF706 ZNF728 ZNF770 ZNF804B ZNF862 ZNF91 ZNRF2 ZRANB2 ZSWIM6 ZSWIM7
Column: ALZ-22-e71053-s001.xlsx-astrocytes-genename

Genes (865): A2M AAK1 ABCA1 ABCC4 ABCE1 ABCG1 ABHD3 ABI3 ABR ACER3 ACSL1 ACSL6 ACSM5 ACTB ACTG1 ADA2 ADAM28 ADAP2 ADARB1 ADGRE2 ADGRG1 AGFG1 AGO4 AGTPBP1 AIDA AKAP13 ALCAM ALOX5 ALOX5AP ALPK1 AMN1 AMPD2 ANAPC16 ANGPT2 ANKRD22 ANKRD28 ANKRD44 ANKS1A ANKS1B ANKUB1 ANTXR1 ANXA5 AOAH APBB1IP APPL2 ARAP2 ARGLU1 ARHGAP15 ARHGAP17 ARHGAP20 ARHGAP25 ARHGAP26 ARHGAP9 ARID5B ARIH1 ARL15 ARRDC3 ASAH1 ASAP1 ASH1L ATAD5 ATF6 ATG7 ATP11A ATP13A3 ATP2B4 ATP2C1 ATP5F1E ATP5MG ATP5PF ATP6V0A1 ATP8B1 ATP8B4 ATRN AXL AZIN2 B2M B3GNT5 BACH1 BARD1 BASP1 BAZ1A BCAS3 BCCIP BCL2 BCL2L1 BCL6 BHLHE41 BIN1 BIN2 BLNK BNC2 BNIP3L BROX BTG2 C11orf65 C1QA C1QC C3 CACNA1A CADM1 CALR CAPG CARD11 CARHSP1 CASP10 CCDC18 CCDC40 CCND3 CCNH CD14 CD163 CD163L1 CD68 CD81 CD86 CDC42BPB CDH23 CDK6 CDRT4 CDYL CELF2 CEMIP2 CEP112 CEP128 CEP170 CERS6 CHCHD7 CHD1 CHORDC1 CHST11 CHST15 CHSY1 CIITA CKLF CLN8 CLU CMKLR1 CMTM1 CNOT2 CNOT7 COX7A2 CPEB4 CPED1 CPM CREM CSF3R CSGALNACT1 CTSB CTSS CX3CR1 CXCL12 CYFIP1 CYP27A1 CYP46A1 CYTH3 CYTH4 D2HGDH DCAF10 DCAF6 DDIT4 DDX10 DDX21 DDX60 DDX60L DENND11 DENND1A DENND3 DGLUCY DICER1 DISP1 DLEU7 DNAJA1 DNAJB1 DNAJB11 DNAJB6 DNAJC3 DOCK10 DOCK2 DOCK4 DOCK5 DPYD DSE DUSP1 DUSP10 DYM DZIP3 EEF1A1 EEF1D EEF1G EGLN1 EIF2AK2 EIF4G3 ELL2 ELMO1 EML1 EML4 ENO1 ENPP1 EPB41L2 EPB41L3 EPS8 ERC2 ESYT2 ETV5 EVI2B EXOC6 FADS1 FAM110B FAM13A FAM149A FAM162A FAM168A FAM177B FAR2 FARP2 FAU FBXO11 FCGR1A FCGR2A FCGR3A FCHSD2 FER FEZ2 FGD2 FGF20 FGGY FILIP1L FKBP15 FKBP4 FKBP5 FMN1 FMNL3 FNBP1L FNDC3B FOS FOXN3 FOXO1 FOXO3 FOXP1 FPR1 FRMD4A FRMD4B FRS2 FSCN1 FXR1 FYB1 GAB1 GAB2 GAK GAL3ST4 GAREM1 GARNL3 GATM GBE1 GCA GLRB GLUL GMDS GNA13 GNB4 GNG2 GOLGA4 GOLGB1 GPATCH8 GPC1 GPNMB GPR155 GPR183 GPRIN3 GRAMD1B GRB2 GRIK1 GSN HAMP HCK HCLS1 HDAC9 HEATR3 HERC4 HIBCH HIF1A HIP1 HIVEP1 HIVEP2 HIVEP3 HK1 HMOX1 HRH2 HS3ST4 HSCB HSP90AA1 HSP90B1 HSPA1A HSPA1B HSPA4 HSPA5 HSPB1 HSPD1 HSPE1 HSPH1 HTRA1 HVCN1 IER3 IFI44 IFI44L IFRD1 IGF1 IGSF21 IGSF6 IKBKE IKZF1 IKZF2 IL10RA IL17RA IL1RAP IL6ST IMPA2 INPP5D INSYN2B IPCEF1 IPO7 IQGAP2 IRAK3 IRF8 IRS2 ITGA9 ITGAV ITGAX ITM2B ITPR2 ITPRIPL2 IWS1 JAK3 JUN JUNB KBTBD12 KCNIP1 KCNIP4 KCNK1 KCNK6 KCNMB1 KCNMB2 KCTD12 KCTD9 KDM1B KDM3A KDM7A KHDRBS2 KLHL2 KLHL24 KLHL6 LAP3 LAPTM5 LCP2 LDLRAD4 LEPR LGMN LILRB4 LIMK2 LIPA LIPC LITAF LMO2 LONRF1 LPAR1 LPAR6 LRFN5 LRRK1 LST1 LUC7L3 LY96 LYST MAF MALT1 MAML3 MAN2A1 MANBA MAP2K6 MAP3K5 MAP3K8 MAP4K5 MBD5 MBNL1 MBNL2 MCF2L2 MDM2 MED12L MED13L MEF2C MEGF9 MFSD11 MGAT1 MGAT4A MGAT5 MGLL MIB1 MICOS10 MIMS1 MIS18BP1 MITF MKNK1 MLKL MLXIPL MMRN1 MMS22L MOB1A MPZL1 MRC1 MRC2 MRPL19 MRPS6 MS4A14 MS4A4A MS4A4E MS4A6A MS4A7 MTERF1 MTHFD2 MVB12B MX1 MX2 MXD1 MXI1 MYCBP2 MYLIP MYO1E N4BP2L1 NAA15 NAA16 NAALADL2 NACA NAIP NAMPT NAV2 NAV3 NBEA NCK2 NCOA3 NEDD4L NEK6 NEK7 NEMF NFATC2 NFE2L2 NFIA NHSL1 NIBAN1 NIPBL NLRC5 NLRP1 NOP53 NOTCH1 NR1D2 NRF1 NRIP1 NRP2 NSD2 NT5C2 NUMB OAZ1 OLFML2B OPRM1 OSBPL1A OSBPL3 OST4 OTULINL OXR1 P2RY12 P2RY13 P3H2 P4HA1 PADI2 PAG1 PALD1 PAPOLA PAPOLG PAQR3 PARP14 PCBP2 PCNX1 PCNX2 PDE3B PDE4B PDE4D PDE5A PDE8A PDGFC PDIA3 PDIA6 PDK1 PELI1 PELI2 PER1 PER3 PFDN5 PFKFB3 PGCKA1 PHACTR2 PHC2 PIAS2 PID1 PIK3CD PIK3CG PIM1 PIP4K2A PITHD1 PKN2 PLAUR PLCL2 PLD4 PLEK PLSCR1 PLXDC2 PNKD POU2F2 PPA1 PPARD PPARG PPIB PPP2R2C PPP2R5C PPP6R2 PRDM1 PRDM11 PREX1 PRIM2 PRKAG2 PRKCA PRKD3 PRKN PROS1 PRR5 PRRC2C PSMA1 PTCHD4 PTGES3 PTPN1 PTPN2 PTPRA PTPRC PTPRD PTPRE PTPRG PTPRJ PTRH2 PUM3 PUS7 PXN PYGL RAB14 RAB20 RAB31 RAB39A RAB3GAP2 RAB8B RACK1 RAF1 RAPGEF1 RAPGEF2 RASA2 RASAL2 RASGRP3 RASSF2 RASSF8 RB1 RB1CC1 RBL1 RBM47 RBPJ REL RERE RESF1 RFC3 RGL1 RGS1 RGS10 RGS12 RHOB RIMS2 RIN2 RNF130 RNF144B RNF149 RNF213 RNMT ROBO2 RPH3A RPL11 RPL13 RPL13A RPL14 RPL17 RPL18 RPL18A RPL19 RPL22 RPL23 RPL23A RPL26 RPL27 RPL27A RPL28 RPL29 RPL30 RPL32 RPL34 RPL35 RPL35A RPL37 RPL38 RPL4 RPL41 RPL7 RPL7A RPL8 RPL9 RPLP1 RPLP2 RPS10 RPS11 RPS12 RPS13 RPS15 RPS15A RPS16 RPS18 RPS19 RPS2 RPS20 RPS23 RPS24 RPS25 RPS27 RPS27A RPS28 RPS3 RPS3A RPS5 RPS6 RPS6KA5 RPS7 RPS8 RPS9 RPSA RSRP1 RTTN RUBCNL RUNX1 RUNX2 RYBP S100A11 SAMD4A SAMD9L SBNO2 SCFD2 SCIN SCN3A SCYL1 SDCBP SDK1 SEC14L1 SEC24D SEL1L SELPLG SEPTIN2 SERF2 SERTAD2 SESN3 SFMBT2 SGK3 SH3PXD2B SH3RF3 SH3TC1 SHMT1 SHOC1 SIGLEC10 SIPA1L1 SIPA1L2 SKP2 SLC11A1 SLC11A2 SLC12A7 SLC12A9 SLC16A3 SLC1A3 SLC20A1 SLC20A2 SLC22A23 SLC25A37 SLC29A3 SLC2A3 SLC2A5 SLC35G2 SLC39A10 SLC43A2 SLC5A3 SLC7A1 SLC7A5 SLC8A1 SLC9A9 SLITRK5 SLX4IP SMAP2 SMARCA2 SMC4 SNAP29 SND1 SNX1 SNX18 SNX27 SOCS6 SORL1 SP100 SP110 SP3 SPARCL1 SPATA13 SPATA6 SPATS2L SPECC1 SPIRE1 SPP1 SPRED1 SPTLC2 SPTLC3 SREBF2 SRGAP1 SRGAP2 SRGAP2B SRGAP2C SRGAP3 SRGN SRSF5 SSBP2 ST13 ST3GAL1 ST6GAL1 ST6GALNAC3 ST8SIA4 STAMBPL1 STARD13 STAT1 STAT3 STEAP1B STIP1 STT3B STX7 STX8 SUCLG2 SUGCT SUSD1 SUSD3 SUSD6 SYK SYNDIG1 SYTL3 TAB2 TATDN3 TAX1BP1 TBC1D12 TBC1D14 TBC1D15 TBC1D16 TBC1D2B TBC1D4 TBC1D8 TBC1D9 TBL1XR1 TBXAS1 TCF4 TCHP TDRD7 TENM4 TFEC TFRC TG TGFA TGFBR1 THEMIS2 TIAM2 TIMP2 TLE4 TLK1 TLN2 TLR2 TLR4 TM6SF1 TMEM131L TMEM163 TMEM50B TMEM51 TMEM59L TMOD1 TNFAIP2 TNFRSF10D TNFRSF1B TNFSF13 TNFSF13B TNRC6B TOMM7 TPCN1 TPP2 TPRG1 TPT1 TRA2B TRAM1 TRAPPC9 TREM2 TRIM36 TRIM5 TRIM66 TRPS1 TSPAN14 TSPO TTC7A TTLL4 TVP23A TVP23C TXNDC11 UBE2D3 UBE2E2 UBE2J1 UBQLN1 UBXN2B UGCG UGGT2 UMAD1 UQCRB USP24 USPL1 UST UTRN UVRAG VIM VMP1 VSTM2L VWA8 WASF2 WDPCP WDR91 WLS XAF1 XKR4 XKR6 XYLT1 YBX3 YEATS2 YPEL2 ZBTB1 ZBTB16 ZBTB20 ZBTB25 ZC3H6 ZEB2 ZFHX3 ZFP36 ZNF292 ZNF331 ZNF493 ZNF618 ZNF654 ZNF66 ZNF804A ZNF846
Column: ALZ-22-e71053-s001.xlsx-microglia-genename

Paper: PMC12895379 (part 1 of 2)
